Paper: PMC12527947 (part 1 of 2)
Source: Rummagene, which extracts columns of genes from supplementary tables. Genes are given as human symbols even where the study used another organism, and not in the table's order.

Column: 41556_2025_1737_MOESM2_ESM.xlsx-Supplementary_Table_6-Supplementary_Table_6_Pro-tumor_enhancer_connectome-associated_genes
Genes (2001): ERI1, SMARCD2, SF3B4, SKIC2, ZNF44, PRKD3, TMCC1, SASH1, SLC35B1, DSE, NUP88, KBTBD6, ESPL1, MASTL, LRIG2, DNAJC24, RFX2, ANXA7, RABL3, MYD88, FANCD2, RFNG, SULT6B1, DRC9, TRAPPC6A, PPM1G, ZMIZ2, MBNL2, DPAGT1, EYA2, CKB, ANXA11, SHTN1, ABHD10, FADS1, PFKFB4, HMGN3, MSI2, RPL37, TLCD2, SNX13, MINDY1, METRNL, CCND3, GGCT, E2F8, SLMAP, ANXA2, AKIRIN2, HGS, RCC1, SOX18, ZNF774, PHC2, BCAS2, TMEM9, BAG3, DCAKD, RCL1, COX18, TIMM22, COPZ2, LRFN4, MTX1, SPRED1, LANCL2, PGM2, LUC7L, NPEPPS, NFIA, HDAC4, MNS1, NIF3L1, E2F7, MNAT1, NUF2, PRPF40A, TCERG1, IFT56, RANBP2, SSH1, UBL5, SSC5D, SRFBP1, SNAI1, CARS2, ZNF304, FILIP1L, EIF5A, CENPT, AP3M1, RPTOR, FZD7, PSD3, INTS7, DLX1, KIAA2013, ANKRD50, GNAI3, ARHGAP27, PCMT1, DYNC1LI1, PHF1, FBXO45, PALLD, APPBP2, RAPGEF5, WDR74, PPP1R13B, AIG1, C1orf52, YTHDC2, PLEKHG2, COPG2, PIGT, RUSC2, ITPKC, GNB4, EXOC4, CNN3, EIF3A, B4GALNT3, REPS1, LTV1, MDGA1, ABLIM2, PLXNA2, SH3BP5, CWC22, SNRPG, RRAD, PI4KB, MCTS1, CCT5, CUL1, TEAD1, PPP1R35, LAMA2, EMP1, TGFBR2, HUS1, ANKRD17, COQ2, GEM, ZNF132, UQCC1, CANX, HLCS, CBX5, MET, PSMD6, FAAP20, GTF2H5, SMKR1, ZNF852, RHOBTB2, TRPC4, APBB3, RPL10, ZNF790, SLC16A3, SKIC8, ABCE1, HHAT, NHSL3, AGFG1, EPM2AIP1, CDC5L, RNF220, TAP2, TMEM91, YWHAQ, TNRC6A, EFNA3, PRUNE1, ASXL1, SMAD6, TKT, LARP6, CASP9, COL18A1, BACE2, CCNC, XRCC3, PER1, KHDC1, TXN2, DNAJB1, SLC3A2, RAE1, KLHL42, PC, DPH2, CMC1, TTC32, OSER1, DPYSL3, SGTA, CLCN3, COQ8B, SLC1A3, GAR1, PLEKHG4, ARHGAP29, TTLL5, C10orf90, ZKSCAN3, MMP16, PRICKLE2, ELP4, WEE1, ZMIZ1, ARHGEF3, EXOC6, MRPL19, PLK2, ACAA1, USP22, THAP9, PCNX2, NQO1, CENPS-CORT, IBTK, KNOP1, SEC22B, SRRM3, ARHGEF10L, P2RX3, SPDL1, MARK1, FAM89B, ATP2B1, CCDC174, TREX1, MAML3, DNER, RSU1, FAM228B, TMBIM4, ICE1, CHD2, SUGP2, CDK19, BAG4, CKS1B, CDC37L1, ERC2, ORC2, RTN4IP1, DHX8, DOK1, PCLAF, C11orf71, PEA15, FER, CCDC87, LRRC4C, MYPOP, ZSWIM7, DNAJB5, PPP1R12B, PRKCA, TAB2, ARPC2, ILKAP, ZNF513, ITGAV, RRAS, GNG4, SLC12A9, ZNF165, ARPC4, HOXC10, HES4, BCAR3, SLC26A9, PTPRG, TRAK2, FKBP15, C12orf60, NR2C2AP, GALNT2, ATG12, COG4, PTPRU, SPRTN, ARL2, QKI, TBPL1, WWP2, YRDC, DPY30, RPL27A, CDIN1, CD9, FAM114A1, CGNL1, MSN, TXNRD2, DHX33, CDRT4, RAB3IP, DYNLT2B, COL4A1, KHDRBS1, RPH3AL, MNT, EEF1A1, SEC24A, NDUFB5, PURA, ECT2, UBE2V1, PDLIM2, SYNE1, MPDU1, TMEM53, SENP6, SGO1, SEM1, WDR82, DNAAF19, TECPR2, FAM131B, DUS4L, PRKAR1B, P4HTM, AP2B1, RAB11FIP1, VAC14, CCNF, COMMD1, FAM216A, TBCA, SDHC, LRRC49, RDX, KIAA1217, DBN1, PFDN5, PON2, DARS2, FNDC3B, CCDC138, FOXC1, SPSB1, ALDH3A2, DTL, ARF6, PPP1R12A, NUP43, SAMD4A, ATG10, XBP1, PLEKHA6, LETM1, ZBTB20, PTBP3, VGLL4, TOMM7, RNF216, GLIPR2, RPL30, ARHGEF18, TAGLN2, ATOSB, ZNF146, LACTB, ASF1B, ZDHHC2, ITPR1, MTERF1, VSNL1, RCC1L, TVP23C-CDRT4, ACTB, ESYT2, ABCB9, UBE4B, C6orf89, SSBP2, TMEM223, NFIC, STRIP2, WASF2, SMAD5, UBE2D3, SPATS2L, DROSHA, NMD3, ZNF770, MYO9B, ACYP1, CHGB, KDM6B, LRRC15, NR2E1, DDX10, RPS6KC1, ACTN1, DLC1, POLD4, COX7C, PPP1R37, CDCA2, NLRC5, HECTD1, DDX60, ADGRG6, PKD1L1, NOTCH1, PAF1, UBC, CTSZ, BRPF1, GCN1, RFC4, EML2, RBL2, CLMP, ARID5B, MECR, MXD1, ETV4, IDH3G, MRPL1, NOP2, UBL7, LOXL3, TRMT1L, AP5M1, NME6, PLGRKT, MSH2, SYMPK, BBS12, ITGB3, WDPCP, NOA1, KLHDC3, MAGEF1, IFNAR2, EHD2, SLC2A1, MIEF1, ADORA2B, FOSB, PEX12, PSMC5, GSTO1, FCHSD1, EIF3G, SNX8, PANK3, COL26A1, SHC4, USP8, GORASP2, POGZ, DEGS1, CSRNP1, DHRS3, SELENOI, FOXP1, TMEM259, JAGN1, CALR, PPTC7, ZFP36, FAM107B, DDHD2, CDK1, FAM43A, CACNA1G, RPS10, NUP54, MRPS18B, PRELID1, PANX1, NMT2, KYAT3, NOL8, WSCD1, ZFHX3, PPP1R13L, OPA1, SCAF1, PTPN1, SETD5, GPSM3, PTPN6, TPX2, ADAMTS9, PDE12, DNM3, RPS10-NUDT3, AMPH, SLC35B3, INPP5D, SSBP1, IVD, RIGI, HOXB7, GNPDA1, DNAJC25-GNG10, CEP152, NXPE3, PATJ, GGPS1, CCDC71L, SOCS4, LURAP1L, FGF12, MEAF6, DNASE1L1, ATP2B4, NOM1, SUMF1, TFE3, TGIF1, BTN2A1, RELL2, NOC2L, ZBTB22, OXSM, MTCH1, RHOT2, RPL41, RAB22A, DNM1L, BCL9, MTMR11, GLCE, NAA16, KDM4B, UCHL5, ZSCAN21, ABTB2, GNB5, TAF6L, SAMTOR, NGLY1, TFAP2C, TXNRD1, CDH2, MED16, C1QTNF1, LONRF2, TKFC, SGSM2, FASN, EHBP1L1, TP53BP2, KCTD11, SPHK2, MYO18A, FNTB, RNPC3, ST3GAL3, RIC1, SLC44A3, ESRRG, NF2, XPC, PSMD4, PRPF3, FOXK2, UHRF1, LARP7, ITFG1, MCU, CLIP4, RPAIN, SLC38A10, PGM3, ZGRF1, PMEL, LRPPRC, ELMO1, IFRD1, TOR1AIP1, ZFAND3, TLE3, TJP1, FZD2, AUTS2, C2CD2, HK2, ERCC1, ACAT2, PTPRK, PRR11, TBCE, CRADD, RPS6, CHCHD4, AKNAD1, ADK, MDH1, WDR33, POLE, SKA2, VKORC1L1, LYRM2, SWT1, SEC23IP, CUEDC1, PDE1C, PSMC3, RUBCN, LOXL1, PRC1, TPI1, CASS4, ATG14, ECHDC1, FDX1, SMC5, WDR45B, ACTR3, SOD2, B4GALT5, PHTF1, PSMG4, ZNF512B, ZNF775, ZNHIT6, KANSL1L, NRAS, NANOS3, CBL, ALDH18A1, SLC4A2, LRRC34, CUL7, DENND2A, BNIP2, IGF2BP2, POLR1G, EHD4, IDH3A, GNB2, NEDD9, ATF4, RASSF2, MCRIP2, TTF2, DCUN1D5, FAM220A, GPS1, MAK16, CSPP1, CNTLN, TMPRSS5, SSC4D, CHML, VEZF1, BMP8B, CREB5, DDI2, TSHZ2, ERLIN2, LRRC8D, CDKL3, TRPM7, COPS6, OGT, SPRED3, THBS3, DEPDC1, ETNK2, MTHFSD, TNFAIP1, VAMP7, CCNJ, RBM38, SUMF2, SNAI2, CSNK1G1, AZI2, PRKCZ, SMIM15, KCNMB3, ZC3H12A, RUFY1, SMU1, MRPL11, NTM, LASP1, PHLDB1, GIT2, SLC31A1, ST3GAL2, DCDC1, ELL2, GCHFR, HIVEP1, KTI12, SRGAP2, SLC20A1, SLAIN2, C1orf53, TANK, POU3F2, MAP4K5, DMGDH, HLA-E, PPP1R11, RERE, AMPD3, PDCD6, GCNT2, SAMD14, CEP295, UST, MTHFD2L, CAMK2D, FHL3, VPS33B, HSPB8, TRIO, THAP5, ZBTB17, CAMTA2, OPN3, CPNE2, MTA1, FIGN, KCNJ2, CREB3, DDX56, FKBP3, PRMT1, ABR, RBBP4, LYRM4, DNAJB11, USP40, DOCK9, DVL2, CTC1, PADI2, SLFN11, SHC1, TMEM208, PODXL, KPNB1, RPGR, SUN1, TOMM20, EPHA2, EPDR1, AZIN2, KLHDC10, STK32C, JMY, PXMP2, MED14, ZDHHC20, PIGO, NDUFS3, BAIAP2, DBNDD1, SOX9, THAP10, PITPNA, RNF8, DNAJC7, EBF1, EIPR1, SLC7A7, FAM20A, CREB3L2, METTL27, MYC, CTNND1, EIF4EBP1, TOR3A, CEP20, SLC35E1, DNMT1, SPIDR, UBE2J1, RWDD2A, NIPBL, AKAP12, IQCH, RIOK2, UBE2H, ADAM19, SLC30A7, CTU2, ALDH3B1, GJC1, RGMB, FGF2, USP5, AMOTL1, DDB1, POLM, SBNO2, GRB2, CSTF3, POLK, IPO9, ERGIC1, MTMR1, ARL16, GEMIN7, LRP4, SELENOT, EGLN3, ACP2, DNAAF5, SMARCD3, HLX, SYNPO2, BZW2, NAA50, NIPSNAP1, ARHGEF2, DDX50, DNAJC21, SLC1A1, TXNL4B, DPY19L3, COX7A2L, YME1L1, ZNF398, CDK2, MAPK1IP1L, TMEM95, NF1, FAM3A, RPA1, DRC4, ZBTB34, ZFHX4, POLR2B, HDAC7, BPGM, ZNF224, ANKMY1, NIPA2, CDC45, RNF13, ADGRG1, SKP1, PYGO2, TLE1, SEC62, MYLIP, D2HGDH, ATP13A3, S100A11, LIPT1, PEDS1-UBE2V1, PPFIA3, ACTL6A, UBE2N, NT5DC3, SPATA13, THOP1, SLX4IP, SEPTIN11, SOX2, ZNF3, FKBP2, YAP1, CCNB1, OLA1, E2F3, RFX1, ANAPC10, LHFPL2, AAAS, COTL1, TRIM39-RPP21, MRPS21, UMAD1, TRPS1, SPECC1, FUS, PPIL3, UBE2F, CYFIP2, ZKSCAN1, STARD13, LONRF1, MYO1C, ARHGAP12, DNAJC11, FBXO28, TP53I3, IFT74, NUP155, TSGA10, COX7A2, ARPC1B, TINAGL1, POLR1F, UFD1, DNAI3, SENP5, CTBP2, CHST12, SLC7A11, PPM1E, CAD, MEF2C, MBLAC1, RUNX2, SDCBP2, MFHAS1, RPS27L, ACBD5, BCLAF1, EIF4B, PRDX3, HIPK3, ZFYVE21, KRT7, ZNF92, RALGPS2, HEXIM1, NIT1, BCL10, ZNF823, CDYL, BPHL, DHX38, CHURC1-FNTB, COA6, CEBPZOS, TXNDC17, RACK1, P3H2, PPP1R10, LAMA5, THAP11, PARP14, AKT3, RPA3, CH25H, HPS5, SLC38A2, GRAP, EPC1, SYNJ2, GON4L, THOC7, PRTFDC1, ZEB2, AHNAK, FAR2, SSRP1, NOB1, MED11, POM121, HCFC1, PAK4, PAXIP1, UBTF, C16orf46, TACC2, SARS2, BCL2L11, HAUS8, DOCK5, CXCL16, FLT3LG, RPL13A, TPM1, TAMM41, CHMP6, CHD9, PTBP2, MYL5, PLPBP, AKAP13, BBS9, EGLN1, SETD9, CTNNB1, COL11A2, TCAIM, ZBTB48, GART, PCDH7, GNAT2, USP9X, CAPNS1, QRSL1, ATG7, SENP2, TAF1, RAB24, FAF2, PCNX4, KIF11, DOCK10, KLHL17, ACTR8, SCNN1A, PKN2, TIMP2, NSUN6, CAP1, ZC3H12D, IGF2BP3, PTHLH, COL7A1, STPG1, UPF3B, FBXO34, PFKP, CCS, FAM187A, NFIB, PHACTR2, TUBB, CGN, SPOP, EHF, LETM2, IFI16, TM4SF19, FZR1, COLGALT2, MEIS1, GSTO2, SLC35H1, LIAS, SRSF3, SELENOS, CCNG2, PRDM10, HEXB, FUT4, PFDN2, NOD1, CCDC136, FASTKD2, ATP6V0A1, TAPBP, XRCC2, DUSP28, NDUFA2, SENP8, KANK2, PARP16, AGK, HECTD2, GAL3ST4, PDHB, RPL12, PRKAR1A, TADA3, HGSNAT, TOX, CD99, FLII, C6orf62, GOLPH3, SUPT3H, TBCCD1, HMBOX1, SLC25A37, AADAT, SNX25, SRRT, BICD1, TPCN2, UBE2E2, PDE4D, PLXNA4, ARID1B, STK40, TPK1, ZHX2, CLINT1, ERRFI1, ADAMTSL4, SOCS2, CTHRC1, NAT14, ISCU, HM13, LMNA, MAFK, RIN3, IK, TMEM43, EWSR1, GAB1, GSG1, GNAS, USP32, USP54, SASS6, ADAM9, RPL9, GORAB, MLH1, TVP23C, PINLYP, DUSP10, TM2D2, RBM27, HSF2, CSPG4, AKAP8L, HNRNPUL1, TRIM2, INPP4A, NT5E, SF3B3, TMEM50A, CCDC57, EHD1, COL8A2, FAM20C, PDE6B, SEPSECS, CD109, MAP2K2, TIMM17A, MELK, SON, CTSC, INPP5K, ZBTB3, SEH1L, ANGPTL4, HNRNPA0, KDM4D, MED29, GGN, C2orf69, DTNBP1, TMED4, MKS1, LEPR, MICAL2, NUP85, UBE2V2, LRRC27, POLR2A, RBPJ, ADAM12, PABIR3, CFAP263, SRSF1, GLRX2, STARD3NL, DR1, SYVN1, LSAMP, IFFO2, CPA5, RFTN1, SPSB2, C1orf122, NR1H3, ADAR, DOHH, BRD10, G3BP2, NAV2, AEBP1, DCAF8, INTU, GBA2, AP3S1, RFC2, SH3BP4, SSR4, BCL2L2-PABPN1, CALD1, LAPTM4A, CDC20, LRRC20, FAXC, NELFE, ESRRA, PRRC2A, CD44, ZCCHC7, TSPAN18, SMCHD1, MIEF2, OSMR, PAM, C5orf24, ENDOV, GLIS3, ACP7, FBXO30, TRMT13, BMF, SEMA4B, NUTF2, PPP1R14C, PLEKHA2, SAP30BP, RIPOR3, CETN2, RAB13, GTF2I, ZRANB2, COA1, OGDH, DNA2, TSPAN14, TYW1B, VAMP4, TCF3, CD38, PAQR3, ACTN4, BCL7B, GALNT10, DUSP4, TRIM39, JTB, TTLL4, BIRC3, MFSD6, PPP4R1, PRR3, TRIL, ADGRL3, TPM2, HNRNPA1, CCDC34, ZCCHC8, TTC27, COASY, STARD9, SGK1, IMPDH1, FEM1C, NTPCR, SEPTIN9, GSTA4, ZNF318, THEM4, RALBP1, FGF1, MKLN1, SFXN5, TRIM8, KCTD9, STX1A, VPS50, CSDE1, DKK3, DDR1, SLC2A8, NR4A2, SMARCC1, HSPA8, ZNF526, ZKSCAN2, RBMXL1, DEDD2, MAX, LYST, LAMA4, SKIL, TTYH3, MPHOSPH9, DGKI, UROS, ARIH2, IER2, PHTF2, FUCA2, CEP126, CLIP2, AASDH, RAP2C, MVD, TMC1, TLN1, GCLC, PPP1R3E, RLF, HTR1D, CBR4, MIDN, PTPN23, PCIF1, NAPG, TSPYL4, ZC3H10, THOC5, GPR19, TNPO1, CERS4, GPR39, IRGQ, PDK4, KIF23, UTP6, TYW1, NQO2, RPL18, GMDS, COPS5, ZNF425, XAF1, RABGGTB, RMP64, TRIP4, PACS1, RING1, RNPEPL1, EGR3, AGPAT4, HEATR1, EXOC5, CDS2, ZNF561, SKIDA1, TNS3, PSMG3, C2orf15, SNX18, YTHDF3, NKIRAS2, PROCA1, CHURC1, PCYT1A, NFE2L2, SUV39H2, DNAJB2, YEATS4, COL12A1, ZW10, FASTKD4, PDCD6IP, HEATR3, KLHL3, SLC1A5, FBXO32, CSNK1G2, EIF2AK4, MOB3C, CCDC157, WTAP, PNPLA8, SLC30A5, TMEM200B, LARP4B, FIZ1, ATXN10, RNF166, DUSP3, TRMT11, PHYH, LRRC8C, PIP5K1A, PIP5K1C, MYNN, ARPC1A, ACO1, MAD2L1, RAB23, CAPZA2, GLG1, ARF1, EIF3B, TFG, ENTPD4, ANLN, CEP170, CCDC12, KTN1, CTNNA1, ATG5, TCAF1, GSK3B, SSR1, TLR1, BICRA, NCEH1, LOXL2, GPER1, PIK3R2, PTK6, DRC8, TTC19, PCBD1, RAI14, CTR9, UBE2Z, MTHFD1L, TRIP11, SMG9, FOXO1, POLRMT, MDH1B, MRPS16, XPO5, RFC3, CIRBP, MXD3, WDR81, GNA12, STT3A, CNKSR3, TUBA1C, PBX3, WLS, PTPRJ, GOPC, VCP, PTP4A2, GFPT2, CENPP, CENPF, PSMD8, IRAK1, FYN, LNPEP, GPR150, ZNF713, FAT4, SLC18B1, BUB3, DHX29, SGO2, PMVK, ABT1, UPP1, DNAJC19, UQCRC1, FTSJ3, MSRA, EDIL3, SIPA1L3, AHCYL2, MRPS17, GNS, KCNIP3, COG5, TATDN3, RFFL, RARA, CKS2, GBE1, EFTUD2, MICAL1, TRA2A, COL4A2, ATL1, MAST3, STK36, ZSWIM4, TUBB2A, PCNA, ZKSCAN5, B4GALT1, HMBS, PXN, FLNC, MOK, SCYL3, MAP3K14, SH3RF3, GTF3C2, RAB5B, GRK5, ATXN7, CSTPP1, ATG16L2, SPATA2, GADD45B, NCLN, TBC1D1, IL10RB, NABP1, PHIP, ZDHHC4, CWC15, RAB4A, SKI, CSRP1, ZC2HC1C, UCN2, ABCC4, THSD4, NINJ2, NCOR2, ANKMY2, RAD51B, PEDS1, RALA, MPC2, PBX2, SHISA5, MICA, DNAJC25, SMURF1, HELZ, SPATA24, RPGRIP1L, ABCC11, SART3, PSTK, PPIL4, PTBP1, PABPC1, RTL6, DIP2A, FARSB, AMN1, ARL8B, CIC, PMEPA1, NFX1, STAT1, LNX1, ARPC4-TTLL3, LONP2, BCL2L2, PCTP, KPNA4, GNE, CHD1, RAPGEF1, RILP, TRIM47, KLHL29, ATP6V1A, PTPN14, GLS, UBE2J2, EXTL2, NSDHL, RPL4, OTULIN, SPEG, SETD1B, NTN4, GPN3, RBM7, MRPS12, FGF5, OSBPL6, TPR, PLAGL1, EED, TPRKB, XRCC1, SNRNP27, PSMB4, COMMD7, IFT22, TULP4, ZFP36L2, GEMIN4, LSM1, MLLT10, DCAF6, FGFR1, TRAF3IP2, ZCWPW2, NLN, LMO4, PYCR2, CHLSN, APBB2, RAB18, INO80, CRCP, MKKS, MORF4L1, SSBP3, STK11, WDR19, ETV6, CENPL, CD58, ARID4B, ARL5B, SPEN, ABCF2, RASIP1, CDH11, CYB561, ACTRT3, PFAS, KATNB1, FOS, RAC1, SEC23B, BTG1, ZYX, IMMP1L, EXOC8, COPB1, SPRY4, CUL9, GPR108, ABHD6, VPS72, DPP3, SF3A1, ACAP1, PRKCH, COPZ1, TEN1, ZNF860, DLG5, PDLIM5, CHD4, EIF5A2, KLHL7, ANKRD18B, SNTG1, ARAP3, CDC7, CDR2, NAV1, COL6A1, FLNA, PTRH2, BLOC1S3, OSBP2, ME3, WBP11, CPT1C, TARBP1, HNRNPA2B1, PSPH, POLR1C, RAD23B, CYFIP1, CEP112, MYO10, IQCK, NIPAL3, LIN37, COL19A1, POLD2, MEA1, ARL6IP6, ATP6V1H, TMEM179B, MRPL47, DDX47, NRF1, TEX22, CLSPN, SORBS1, PGD, CD164, SIAH1, AHRR, CCDC33, MRPS5, IL1RAP, PPIA, TSEN15, ZNF655, MAP3K1, HOXA5, TNS2, ARHGAP18, HDAC3, FAAP100, ZSCAN16, TOP2A, PRR5L, FBXL18, GFAP, PCGF6, CD68, SLC7A5, NAPEPLD, POPDC3, CDCA7L, GADD45GIP1, TMEM107, BAHD1, MITD1, ZNF445, MZF1, PDLIM4, SUPT5H, GATA6, LGALS8, RSRP1, RP9, RNF145, ZBTB44, IRF2BP1, AKAP6, SDCCAG8, PPDPF, BIRC6, AMZ1, MAP1B, DNAJC16, PMAIP1, ATN1, PSMD14, BMAL1, SBDS, BNC2, WDR55, FADS2, LPIN1, RGP1, NSL1, ZWILCH, TGFB2, KIF1B, CCDC97, DCBLD2, TRIP10, SLC7A1, FRMD5, AGAP1, RPL35A, PLB1, CFAP54, LSM5, ANXA2R, CAPRIN1, BAZ1B, SH3BP2, GABPB1, RPL3, SLC25A24, TEKT2, IFT43, DDX39A, BCCIP, SAR1B, ADGRF3, PCCA, RCOR1, ABCC3, CNOT4, ZNF576, ASPM, NR4A1, CCNI, CD274, PDGFA, TNFRSF21, FARS2, ARMCX4, MRPS30, ARHGAP5, MSRB2, MYO9A, TOM1L2, SEC31A, SDC2, PTPRO, MALT1, PFKFB3, RELL1, NAF1, TRAK1, C1orf35, ACBD4, CCDC121, GHDC, MDFIC, EEF1A2, PDE11A, GNL1, PXDN, EIF1AX, PHB1, SMURF2, SOX13, YJU2B, TMEM181, MAP7, VPS13D, CA6, CCNB2, TTLL1, ITPR3, ENO1, C17orf100, ANGPTL5, WDR6, ANKRD11, SLC1A2, MRPL30, AURKA, PACS2, RHEB, METTL26, ZEB1, KIAA0753, SF3B6, KCNMA1, UFM1, JUND, USP33, GTF2B, CHST1, YIPF3, PTTG1IP, PPP1R14B, AP3S2, AFG1L, EIF2AK3, PSMA1, DNAJC18, ZC3H12C, ZFAND6, TACC1, POLH, CXXC5, RWDD3, LRIG1, ATP9A, WDR90, CENPS, SERAC1, OIP5, VMP1, GATAD2A, HOXA6, RPLP0, GFM2, ZNF621, LRSAM1, PI16, ADO, PAX8, POLR2G, BDP1, P2RY11, TMEM187, TFAP2A, OSBPL10, SEC14L1, HPCAL1, MTERF4, FTO, NFE2L3, UTP20, MRPS23, PRPF8, SNAPC1, ZNF697, ERMP1, C1QBP, CCDC7, MED31, ADGRL1, TBC1D24, GPN1, MAP1LC3B2, CTSB, CHEK1, ZNF20, NCAPG2, SF3B2, DNAJC8, IFT20, DAD1, SNRPF, MDN1, LIF, TMEM41B, RPS12, EGR2, UBE2B, MAGI2, WNT2, TRIM27, LAMC1, FNDC3A, ZNF184, STX10, SNX11, AHR, POLD3, DNAJC10, DBP, LIMD1, HOMER1, WDHD1, NSD3, NSA2, SRRM1, RCOR3, SNAPC5, ITGA6, FNDC4, EPHX1, TAF6, DDX11, ASAP1, ZSCAN25, DUSP1, SMG6, ZNF565, MYH9, LSM14A, SCAF8, NEDD1, EPC2, POLR1E, HERC4, SAMD13, DNAJB9, SUPT6H, PPIE, JARID2, CCDC91, SRBD1, GTPBP4, SS18L2, RPL22L1, SLC46A3, FHIT, OTUD7B, CRIP1, EXOC7, HELZ2, DGKG, NMT1, WDR53, ZNF524, PMPCB, ZNF106, CIT, MACF1, MRPL33, DUS1L, CAPN2, CFLAR, CSTF1, LCA5, NRCAM, SLC22A23, PPIG, SF3A2, ATP2B2, TSLIG1, TRAPPC12, GTF2E1, TMEM60, CBX3, VGLL3, TP53I13, EEF1E1, YES1, TARDBP, TMEM109, C12orf57, GLRX, TTC4, CD72, KMT2C, CA11, ARMCX5-GPRASP2, KLF10, DYNLL1, EIF6, FH, PTPRS, FANCM, RGS5, MAK, CDK13, ZMYND8, SH3GLB1, CDK14, TCEANC, NOL4L, AGAP3, NUAK2, POC5, NUSAP1, HOXD8, EIF3M, FBXO16, VCL, TAF1A, ZMAT2, CNPY4, SLC4A10, OXSR1, MPZL1, RAD18, FOXN3, ZBTB4, MORN1

Column: 41556_2025_1737_MOESM2_ESM.xlsx-Supplementary_Table_6-Unnamed_2
Genes (1840): ZNF121, LMBR1, ADARB1, CTBS, GRK6, NEXN, DUS4L-BCAP29, ANXA5, WIPF1, EEF1G, C20orf204, DNASE2B, ARB2A, ATP6V0E1, DOK3, FHAD1, CA12, ZMPSTE24, ZDHHC7, CAST, ZP3, APOBEC4, RAPGEF6, RAF1, C11orf16, MEF2A, ICE2, MICAL2, CNTROB, EIF4G3, CAP2, ATP6V1C2, SP7, COPA, NOX3, PRL, SRSF4, TP63, GMEB2, RIPK4, RHBDF1, ANKRD12, AURKAIP1, JPH2, SMIM14, SAMD5, GRIA1, CYCS, SLIT3, NME8, TRAF3IP3, MECOM, FEM1A, RGS20, ARHGEF28, FANK1, LRMDA, H2AC18, TBC1D2B, JAZF1, PHF23, DENND2C, GDPD4, SP9, OR2S2, CKAP5, NEU1, CPQ, EXOC3, MTSS2, SMIM40, RAP1GAP2, ARPIN-AP3S2, VCAM1, TACR1, AURKB, FOSL2, H3C13, SRP14, S100A10, GIT1, GNB1L, DISP1, GRIN3B, ATXN1, C19orf53, PPP1R9A, POGLUT3, GZF1, CCN1, TRIM52, ANXA3, KIFC3, ATG101, MPP7, PON1, ZNF474, CSNK1E, CYBC1, ZMYM6, C3orf49, ZNF117, ABHD17A, SPHK1, H2BC9, CFAP77, WFDC3, GMPR, BABAM2, ORAI2, TXNDC15, GLIPR1, CD180, NNMT, S100A5, CASP8, ABL2, GDF9, POMGNT1, TGM4, CERT1, BTC, MYT1L, UGT1A6, GBP3, UNC13B, TECPR1, ZNF143, NBR1, PA2G4, EME2, ITGA2B, RILPL2, MAFG, H4C1, PRR7, LAMC2, TRPC6, KRT8, YWHAB, PTK7, TRIP13, CTDNEP1, ID2, SLC28A1, ST7, SERINC5, TOX2, VPS52, TEDC1, DEDD, LHX9, PRSS23, KCNQ5, HHIPL2, TSPAN10, SYN2, NXF1, NHLH2, SORBS2, STMN3, COL24A1, DOCK4, TRIP6, IRAK1BP1, RHBDD3, YAE1, NOS2, DDX31, RASAL2, LMTK1, ADNP, LRRC28, ZNF335, MTRF1L, H2AZ2, GET1, TNFRSF8, PFN2, ERF, BCAS1, ZC3H4, SUN3, PITPNC1, SP3, SLC4A7, ELOVL5, MYOF, KLHL5, CDK6, OSGIN2, CSNK1A1, LAMA3, METTL23, SLC39A11, POP7, CUTA, PTPRR, TWIST2, ARMC6, DAXX, RPS23, TBC1D5, SACS, ZNF394, SDCBP, WDR4, HYDIN, CLCF1, MBOAT4, ATAD3A, KRT80, RHOU, TRAF2, TXNDC12, ZBTB46, CNST, NTN3, BACH2, RFX3, CCDC106, MOCS3, PREX1, LSMEM1, SNX10, CPEB2, CYP24A1, CXorf38, LRRC75A, RBKS, CCDC40, NRG2, AQP7, ABCA13, METAP1D, SAMD9L, EVA1A, MAP3K5, LRRC61, PARD6B, LRGUK, PSG4, KHDC4, TASOR, MIER3, ST6GALNAC2, LPIN2, SHB, IFNA7, STC1, TTC8, SNX32, ANKHD1, H4C2, CHPF2, CFAP20, TMEM230, GLI3, CETP, NFIX, SGCG, RGS7, TCTN3, ARF4, KIAA0513, MYL12A, STX16, IL27RA, MPG, CARD10, RBM34, PLEKHG6, SLC35E2B, EHHADH, CLBA1, DHRS1, BAG5, TRA2B, ADAMTS15, MEIS2, PRKCQ, MRI1, QPCTL, H2AC15, ACAD9, SCARF1, AP1G1, SPRED2, DHX9, PHKG1, SYNC, UBE2M, ETF1, H2BC10, CFAP20DC, DLGAP1, LSG1, APC, MCCC2, EIF4EBP3, PLEKHN1, STK10, ABHD15, FRMD6, MASP2, TMEM209, LRRC45, RPL14, YARS1, UTP25, ALCAM, LARS2, PRKN, TBC1D4, JADE2, TUFT1, TIAM2, DALRD3, COA8, TAT, SEC16A, CLDN25, EPAS1, ZNF507, PRKAR2B, TBC1D30, DCBLD1, DDX19A, BLOC1S6, DCXR, ABCA7, RXRB, COL8A1, GALNT15, PYGL, CSF3R, H2AC8, SPAG17, RNF38, SLC2A2, FTSJ1, H2BC7, TMEM154, NBPF1, FOXO3, COMMD2, PDLIM7, RBMS2, EEF2, PELI3, KRT15, WWTR1, MYPN, MATR3, TLCD5, OAZ3, PIGL, ATXN7L3, KRT86, RHD, TDRKH, FSCN1, IRS1, CNTNAP2, THAP6, NEK1, ID3, PPP2R2B, BRIP1, WNT5A, BHMT2, TTC3, BMPR2, VEGFA, BANP, EFNB2, TTC23, ADAMTS17, ZNF564, SAG, SH3KBP1, PRIM2, CA9, RAB12, C2orf81, CSF1, SPAG8, ATP5IF1, ARHGAP26, DNAJB14, FKBP9, HDAC9, TNK2, HES1, HOXB3, HJURP, RAB11FIP5, RBMS1, KLC2, ZNF699, SAMD11, ASPSCR1, ERP27, INSIG1, ARHGEF39, CCDC80, PRKDC, FILIP1, BCL3, RNF32, DOCK2, NKAIN2, RFXANK, DCDC2B, ANKRD13D, FBN1, SKAP1, H2AC12, TMEM100, C7orf57, CYP2W1, NMNAT2, RAB8B, TMEM14A, CHCHD2, KXD1, CBX2, UGT1A8, SLC49A3, IFT70A, H3C1, IQGAP1, PTAR1, LGR4, DSTYK, TENT5A, COLEC12, RGS10, FOXK1, DRC3, SCAMP1, ERI3, DLD, KIAA1549, SACK1G, IQCJ-SCHIP1, AP1S3, PDGFC, SYTL3, TWIST1, PRMT2IP, MATN2, HTR4, PKIG, KRT81, H3C10, HOXB6, TRPM8, REXO5, PSMB8, SSMEM1, NUDC, PHF10, DENND5B, CDKAL1, TMEM14B, CDC25B, SMCO1, MED26, CDC42EP4, OXTR, TAF11, DCP2, H2BC8, GABARAP, HMGCL, NCOR1, UTS2B, HOXA2, CELSR3, MCTP1, CMTM7, SINHCAF, ITGB2, AGER, TTLL7, ELF2, KLF11, THUMPD3, SRP9, HOXB8, GSTM5, H2BC14, FLNB, MFN2, ADAT2, ANO4, PARVA, GTF2H4, ADAMTSL1, ZNF354B, FNBP1L, TNFRSF10B, CPNE9, CXCL3, FOXG1, TRAPPC14, COIL, CARTPT, ERV3-1, EPHB4, AKIP1, DISC1, KLF9, NVL, DCUN1D4, ANAPC5, C11orf91, NGFR, MISP, ZNF749, FBXL2, GASK1B, SPAAR, GPRC5A, PXDC1, KIF24, MAP2K1, NT5DC1, ELK4, RECK, MDC1, CRLF1, TMSB4X, CCAR2, LRRK1, MROH2A, H4C11, ZNF766, MT2A, TRIM45, HOXA3, CD70, REV3L, HYCC1, ZNF804A, MAMSTR, NBEAL2, TAGLN3, PPP1R15B, PACSIN2, IGSF9, TCIM, CATSPERD, NR2F1, RSPH6A, EMD, GET1-SH3BGR, PSG7, PROSER3, TBC1D13, DAGLB, MSH5, KISS1R, DNAH11, SELE, ADGRG7, PGPEP1, AMD1, RMND1, GPC3, SLC35G6, PAQR7, SECISBP2, TSC22D2, TET1, GBX2, ANGPT1, SLC4A1AP, ARHGAP42, RNF111, WDR27, EFHC1, FKBPL, TOP1, ANKUB1, CLIC1, IKBKG, TLCD3A, TEX2, ANKRD13A, CATSPER3, BTD, H2AC19, KLF13, HSD17B8, ZNF503, DGKD, CEP41, CPSF3, HCRTR1, FRAS1, RIT1, TRAPPC3, ZNF718, B9D2, HEXIM2, ARSG, PPIL1, RASSF8, HS6ST2, GBP5, MMP24OS, CPVL, RPL36A-HNRNPH2, TMEM87A, GIPC3, PLCE1, CEP120, ZKSCAN4, DPH6, STX8, CDH5, PLEKHG1, FSIP1, UBA52, ATPSCKMT, NDUFAF8, NOL10, SCRN1, MARCHF10, UQCRQ, PPM1M, ASAP2, TIMM50, FNIP1, RELB, ADAM15, GSTA3, ABCA6, CAVIN1, FANCG, AP5S1, MANSC4, ARID3A, S100Z, TNIK, SNX27, RBMS3, SNRNP48, PITRM1, XG, MLIP, VNN2, IRF6, KIF3A, FUCA1, P2RY6, ACSM3, GLIS1, BRAT1, DOCK6, GNB1, NFE2L1, CAV2, DTYMK, AK3, SAFB2, DCAF5, DNAJC17, TPST1, CALCRL, REPIN1, LDAH, VANGL1, CXADR, NFATC2, STAC, PEF1, ATP1B1, FABP7, SBF2, SF3A3, EIF3L, ETS2, GCK, DDX27, SLC25A32, CACTIN, OGN, MRPS34, MALL, ANKRD10, SERPINE2, BUB1B, MAP3K2, TAS1R1, NFKBIE, KLF16, S100A4, TUBA4B, SENP3, NETO2, BMPER, CUX1, MTHFD1, TCEA2, PEAK3, HS6ST1, CYSTM1, MARCHF1, ARMC2, VAPB, LSM12, MTREX, IGF1R, PRDM1, DMRTA1, NME7, WDR54, VAMP3, CD200R1, EZH2, CLDN20, STK17A, NOP9, CKAP2L, PPAN, TASOR2, LIPC, EIF4A1, DUSP15, DUSP7, ARPC5, MYADM, TM9SF4, AOPEP, AVL9, ZNF620, TMUB1, DAZAP1, SRD5A3, EGFR, AREL1, PAIP2, STAU1, MRM3, CCDC78, HPCAL4, INSL6, CCDC9B, NUDCD3, KIF20B, SSH3, KANK4, ABCB5, AFF4, CCDC50, LRP8, POLQ, RBP7, DRC7, KATNA1, JSRP1, RTL10, ANTKMT, DPH3, PPAT, UBE2G2, VPS53, GBP1, PIGP, PIK3CD, MCM4, AIDA, VASP, CFAP70, CRIM1, CILK1, LPAR3, MTCL1, CLTC, HEPACAM2, CD276, MSL3B, NDUFAF2, PURB, KCNN4, CNOT12, SPATA1, RNF168, OXCT1, HOXA1, TSGA13, AP4M1, ADAMTS3, H2AC11, TCAF2, HRH1, CPA6, KRR1, EIF4H, RRAGD, QARS1, TMEM237, FANCC, C8G, ALDH7A1, ATP23, RAB10, HS3ST3A1, S100A3, TRDMT1, MPL, VWF, UTRN, ATP5ME, TMEM217, PREP, UQCR10, KIF6, H2AC14, TSNAXIP1, IMPA2, ZNF608, ZNF226, CCDC73, NUCKS1, HMCN1, SLC9A5, LRP11, HOXA10, KLF6, SALL1, ANKRD44, MYO1E, LRRFIP1, SLC26A11, INSYN2B, MMP24-AS1-EDEM2, TRERF1, BAG1, IRAK2, MYL12B, UACA, CDCP1, GTSF1L, MGME1, ATF3, DDC, ZNHIT1, S100A2, SPATA6L, ANXA1, SH3TC2, DLG1, PTPRN2, AP1B1, TLCD1, KCNJ16, IRF2BP2, CNIH3, RGS4, LRRD1, SYNM, ZNF217, LTO1, TCF12, DMAC2L, NEK2, NET1, TMEM131L, TNRC6C, H2BC13, CD151, RPS11, DENND4C, ARSJ, HOXA7, CTTNBP2NL, MRPL9, MCM7, CEP131, MYBL2, WIPI1, IDO2, GNA15, NPY, SCMH1, SKAP2, STK32A, CARD6, NINJ1, SCG2, PLCD3, TLR6, PRKACB, ELFN1, REX1BD, DDX5, ITGA9, ENAH, RPL26L1, HOXA4, NDUFAF3, SPMIP3, JUN, CASQ2, H4C9, PROX1, DPYD, SFRP4, PLPP6, FOXS1, KBTBD4, EMC3, ERI2, DOT1L, SDK1, ALG14, GSK3A, PLAAT1, BDH1, STAMBP, NDUFS6, LOC114841035, IGFBP7, FMN2, DLGAP5, STK31, TEPSIN, FAM221B, G6PC3, FBLIM1, ACTL8, VTCN1, MMP24, TGFBI, RNF217, URM1, HECW1, TMEM184A, PCNX3, CAMTA1, KPNA6, AGMO, NDUFV2, RPS18, BCL2L12, LAMB1, CBLC, ZNF512, THADA, MSH4, LIMS1, GCNT4, MCPH1, MARCHF6, ZNF625, CUBN, SV2C, CFAP45, RGL1, CXCL2, GNG2, DIPK1A, GTF2IRD1, ERV3-1-ZNF117, GIGYF1, ELOA, ARHGAP24, SGPL1, CRYGN, SHROOM3, PDPR, LMCD1, WDR18, SLC16A10, SPAG7, ELMOD2, QRICH1, OCIAD2, SPATA16, RGS17, PLOD3, NUP42, SNRPD2, CMC4, H3C4, BTAF1, ASCC1, LGALS4, ETV3, RANBP10, SLC34A2, PRSS37, NUDT1, ELK3, EPM2A, MYEOV, ABCA4, MRM2, EPB41, KIF13A, PEX14, MKRN2, ZMAT5, ELN, GRHL2, COL5A1, ANKRD36C, MDM2, OXNAD1, SLC44A4, SNX19, MMP20, RAB34, CHMP5, GALNT17, HORMAD2, CFAP57, RSBN1, AHNAK2, RAB42, TRIM16, CNN2, FNBP1, CACNA2D3, FGFBP1, ZNF366, TBC1D23, TRPV2, PHF20, EMID1, ZSCAN31, DKC1, SUCO, MFSD11, DOCK1, KIFC1, CCDC9, SRGAP3, COL1A2, S100A14, DENND1B, SEC22C, TSKU, TENT2, NHSL1, PAIP1, CGB8, SLC39A7, HINT2, NR2F2, SBK3, TMEM266, IGDCC3, ATL3, CLCA2, H2AC13, SMYD3, RRH, VGF, UNK, ABHD12, SNAI3, PADI1, GTPBP2, TENT5C, GNG7, PRDX5, CCT6A, DSP, SETD2, NCOA7, ZNF703, STPG4, PDHX, KCTD3, ARSK, IPCEF1, CYP27A1, HIPK2, BRK1, C8orf58, ZBTB8A, PELI2, H2BC4, RHBDD1, LBR, ATP1A1, UBXN7, HMGA1, ACTR3C, NPY1R, APIP, INCA1, YJU2, EFCAB9, GPR61, PGS1, KRT6B, TMEM45B, SMCO3, PRDX2, C15orf62, CCM2, CAPZB, H3C2, RARB, SERTAD1, CELSR1, CFI, RRP36, ZNF93, H2AC6, ACLY, RNLS, SMIM13, FBXO42, ZMYND11, CDCA4, UGT1A10, HRCT1, RAD9B, SCAF11, U2AF2, ARHGEF11, TNFSF14, ING1, ENSA, ZNF555, UGT1A7, ACOX1, ABCC12, UBE2T, SPO11, SPATS1, HIVEP2, PLIN3, H3-3B, ABCC1, ARFGEF3, NRP2, ADPRS, PRPF19, TMEM234, SNX33, PBRM1, ITGA3, OSR1, VDAC1, PARD3B, DLEU7, OSBPL2, GALNT11, BUB1, GTPBP8, TXLNA, PLK3, SYT2, FRMD4A, CCDC38, PIDD1, FOSL1, FIGNL1, PPP1R15A, KIF3B, GLDC, LRRIQ4, ULK4, TPTEP2-CSNK1E, MTRF1, PSG6, TRAM2, PPP2R5D, TMEM212, CDH4, ELANE, ZNF628, SNIP1, H2AC4, FBXO38, IL7R, OAZ1, DPM1, PPP1R9B, DAG1, ADRA1B, PLD1, ODR4, FNDC11, NEFL, S100A16, C3, CMTR1, ZSCAN12, ZAN, UGT1A9, UBE2C, AUNIP, LAYN, CHRNA1, DERL2, PEX3, GTF2H1, SPRYD3, FBLN1, ABCA10, ANKFY1, DDX21, CD59, DYNC1I1, MYG1, AGFG2, PHLDB2, METRN, NTN1, FREM1, ST6GALNAC1, ARID3B, HLA-DOB, TMEM44, GALNTL5, MSRB3, ANKHD1-EIF4EBP3, OSBPL9, DAZAP2, SERPINE1, RCN1, ZDHHC14, ERFE, RNF213, SYNE2, THG1L, PLCB3, LPP, IHO1, CLPTM1L, PIGZ, GLB1, FOCAD, B3GALNT2, ARMH1, ASCL3, OXR1, KMO, STRA6, MTRES1, CDH13, BTBD9, ADAM8, PXK, BEAN1, ST8SIA4, CLYBL, MANEAL, NIBAN1, CEP57L1, MTCP1, KIRREL1, EP400, BTN3A3, ZBED5, GANC, TPRG1, TBC1D22A, A3GALT2, TOR1AIP2, MAPK8IP3, MAP3K13, CPT1A, GNG12, PAWR, LZIC, GRB7, SRSF2, COQ10B, FBXW5, NPR2, ENKUR, HAGHL, TTK, AKR1E2, HSPA14, CPA1, ARL4C, TRMT112, KRT18, NT5C2, SNX5, TUBD1, IRF3, USH2A, ITGB6, RIPOR2, CABLES1, SPATA12, CRIP2, BRME1, AFM, NID1, IFT172, JMJD6, SAMD7, HMOX1, STC2, SH2D4A, ZCWPW1, ZNF385C, HILPDA, GNG5, AGPS, SRMS, PASK, SLC16A14, MCC, ADD2, MTAP, AIF1, SNX7, GJA1, TLE2, AXIN2, PSMD12, FZD6, HNRNPH2, EYA4, ADAM32, PHLDA3, PEX19, LRTM1, C1orf21, ATRAID, GPR84, AFP, MT1HL1, ADTRP, SPP2, STIL, PMP22, TTC28, CYTH3, LGALS1, CHN1, H4C5, TMEM247, CCDC39, NPLOC4, CSNK1D, C1QTNF3, NUP153, DENND2B, HPR, SPINK8, AKAP8, SH2B2, OPRM1, PSG9, THBS1, ARHGEF12, PCED1B, LONP1, CPA4, AP2S1, ODF2L, DLX5, H3C6, HROB, EDN1, RHOJ, MAP4, TES, PWWP3A, FXR1, APCDD1L, MEGF6, GNG11, SNX17, CLSTN1, BRIX1, EFNA2, STX18, HMGCR, HOXB4, PIEZO2, HOXD13, N4BP2, NSG1, ADORA3, PRAG1, ASCC2, H2AZ1, NRG1, CSGALNACT1, F2RL1, DST, ETV5, MIMS2, PADI3, RCAN3, ITPR2, MRPL2, TWF2, RO60, CLTA, LMLN, LPXN, TMEM35B, RPL23A, H3C8, DBNDD2, PRKCE, ALOX12B, SLC5A6, MINDY4, RPF1, BHLHE40, SSX2IP, PRDM6, SRA1, CNBD1, CMKLR2, ZSWIM2, TMEM45A, FAM185A, DLST, M1AP, G6PD, SMYD2, SMTN, EIF3I, GTF2IRD2B, ZNF365, BIN3, ZCCHC14, CUL4B, H1-5, RPL11, IKBKE, HOXD9, HFE, FYRD1, FASTK, NDC80, KDM4A, TMEM168, ADCYAP1R1, CRISPLD2, SELENBP1, PCMTD2, ANKRD9, GMCL1, H2AC16, DAB2, IL17RD, ANGPT2, SMIM29, CMTM2, ZSCAN26, CFL1, ADRM1, TENM2, LEMD1, C1orf74, GAPT, H2BC12, NLGN1, BCAS3, MBOAT1, TLK1, LYPLAL1, CYBRD1, OXGR1, POLDIP3, PTGFRN, FHOD1, ANKS1A, DNAH14, AOX1, GP5, UTP4, PLCL2, HIP1, SLC44A5, ADRA1D, DYNLT4, EPB41L4A, VIM, AMIGO2, UBAP1, GRM5, MAD1L1, SLFN12, VXN, HIF1A, ANKRD28, HOXD10, CACNA1A, TRPM4, TTC7A, ANP32E, MLPH, CARMIL1, ADGRV1, CA4, MAST4, DBNL, NCOA3, COL17A1, DCDC2, VAV2, ACTR3B, RANBP6, IGSF3, H2BC11, SMIM38, CEP95, GLRB, CBX8, VEGFB, SARAF, SLC5A10, MB21D2, MAD2L1BP, KLHL36, CPA2, APTX, HOXB9, KIFAP3, R3HDM4, MATCAP2, POLR1H, AKR1B15, CDC42EP3, HSP90AA1, H3C7, CFAP126, SH3PXD2B, FAM171A2, GALE, AXL, SZRD1, PGAM2, TIMCC, MYLK4, DOCK8, ADM5, MUC20, TMEM8B, EDEM1, LTBP2, NEK8, CDC14A, SCHIP1, PPFIBP1, PKM, ABI3BP, KANK1, GABRR2, CPNE7, MCFD2, EFCAB13, PHACTR4, MEIKIN, CAV1, NRTN, HRC, INAFM1, H2AC7, IGF2R, TERT, CTCFL, SOST, BRCC3, PLPP4, NECTIN2, FBXL13, UBXN6, PERM1, TSPAN2, RNF114, GPRASP2, MAP3K11, VPS18, PROC, ZBTB5, PPARD, SRF, KNL1, ATP6V0B, SMAD3, TAX1BP1, CFAP97D1, CRACR2B, KCNU1, H2AJ, GDI2, H2AX, BLVRA, PML, PRKAR2A, DAP, STOML1, PDE7B, CHSY1, PTCD2, ALPK2, AQP10, LIMK1, MAP3K4, GLOD4, FDFT1, SOX4, COL21A1, COBL, FBXO17, ACAP2, MYLK2, SGCE, ATP8B2, HGD, RNF39, SACK1E, CDH3, CCDC107, BTBD19, HNRNPA3, LYPD5, DPY19L1, C6orf120, DNTTIP1, GGNBP2, CHST11, PXT1, DNAJC6, TFB1M, SYNGAP1, CASP8AP2, TBXA2R, VAPA, DNAH2, S100A6, PRKCI, GFOD1, RECQL5, SHLD1, HOXA11, CLIC4, ZC3HC1, GTF3C4, MIS12, OCLN, HOXA10-HOXA9, CEBPZ, RRP15, NWD1, RAD23A, LDLR, FAM174C, PHC3, KIF26B, LRIF1, AP5Z1, HOXA9, TUBGCP2, HOXD12, H2BC15, CHIC2, RRM2, KIF13B, RPLP2, GSAP, DCPH1, SELENOK, ANKRD54, PRP4K, MALSU1, CEP55, MEPCE, PPP2CA, ZNF385B, HSF2BP, TLCD4-RWDD3, HACL2, PYDC5, RMDN3, GPR161, CNGB1, MED17, TMIGD3, BZW1, MTF1, BFSP1, DUSP12, WBP1L, LEPROTL1, LGALS3, DDX59, TMEM9B, DCTN6, GPC2, SPINT2, H2BC18, PRKAG2, ATF6B, CRACD, KIF18B, TNFRSF1A, GNAL, TMED8, PBX4, CEBPB, TBX20, PANX3, MAP1LC3C, ANKRD1, ADGRE5, JAK2, TCF7, SAMD9, MOXD1, ACOXL, MAMDC2, TEX19, SLFN13, CAV3, RCHY1, INSYN2A, GPNMB, GPX4, ADAM7, PAMR1, TRIM55, DOCK3, TK2, PDCD1LG2, MRPL36, LAMB4, AGPAT5, RAB31, ZNRD2, DNAJA1, NADK, ATRIP, AKR1C3, HOXD11, TBX19, EFNA4, ELOVL1, CRYBG1, EFCAB11, BROX, NT5DC4, PLEKHG7, RAD51, HSPB6, DMRT1, IL6, DDAH1, KRT19, ZNF473, SAMD15, TRMT61A, PPAN-P2RY11, NAT16, RPS15, GRM1, GOSR1, RANBP3, OSBPL3, SMC6, YWHAG, PRRX1, SRSF9, CXCL13, TOPORS, MAML2, CAPS, STK33, LRRC31, HARS2, CIAO3, CRB1, PIPOX, MYOM1, CPNE5, UMODL1, SYT1, XRCC4, KLF3, WARS2, ARHGAP35, IL31RA, MOSPD3, FGGY, RSBN1L, SULF2, TBPL2, MRPS15, NKAPL, MUS81, RAMP1, EFHD2, CENPX, CDC6, MPP4, SDHA, TBC1D16, FAM20B, PITX1, ACADL, ACSM6, L2HGDH, NME3, ZBTB2, KDELR2, PIP4K2A, AMH, IP6K1, GRB10, SAFB, SWAP70, DHX32, CMSS1, DLX2, PDLIM1, MGAT5B, MECP2, STAM, RAB1B, FRRS1, TTF1, CBX1, RNASEH1, FBXW11, HS1BP3, PCBP3, NMNAT1, TEDC2
